Gene lists read by software from the paper's tables and supplementary files (Rummagene). Names were converted to human gene symbols, whatever the organism studied; row order is not kept.

Genes (5): ABCB4, ABCC3, ABCG2, CFTR, GAPDH
Column: 13568_2022_Article_1419.nxml--Target_gene
Caption: efflux were assessed using SYBR Green real-time PCR. The GAPDH gene (Eslami et al. 20**1**)  The primer pairs used in this study for gene expressions of ABCG2, ABCI4, ABCC7, ABCC3, ABCB4, and GAPDHABCI4ABCG2ABCC7ABCC3ABCB4GAPDH

Paper: PMC9203622
